Paper: PMC11821528 (part 2 of 5)
Gene lists read by software from the paper's tables and supplementary files (Rummagene). Names were converted to human gene symbols, whatever the organism studied; row order is not kept.

Column: 41588_2024_2050_MOESM5_ESM.xlsx-Excitatory_Neurons-Gene
Genes (1304): CSTF2T PILRA KRT17 GSTT4 MTRR PPP3CA LST1 ZNF880 TOMM7 MT1M HLA-C SMOC2 PPIP5K2 ORMDL3 ACAA1 PRF1 NPIPA5 GPAM MXI1 ZNF346 STRC MTERF3 TRERF1 GAB2 DDX59 SLC17A8 LHFPL2 TDRD10 HLA-DQA1 MBD3 CFHR2 CCDC125 GBGT1 GP5 ANAPC4 RADIL KITLG FAM181A PTGER2 N4BP2 HLA-DOB BRI3BP COL5A3 ADGRG7 PARP11 TEX51 MAF PTGDR2 ZNF593 UCP2 FFAR2 SLC22A2 PRXL2A BBC3 LIN7C AKNAD1 DBN1 SLAMF6 PLD5 PTH2R APRT NEIL1 FAAH KCNN4 GALT INPP5F PRMT3 LRP6 ETFDH ECI1 BLNK KIF3C SEC11C CLASP2 SLC32A1 BIN3 XRCC2 KRT19 SPIB XDH MCCC1 ZNF554 ABI3 ZFP36L1 MGP FHAD1 MED10 FYB2 TAS2R31 MYO1D TPH1 FILIP1 GZMK ZNF253 SEC14L1 BRWD1 MGMT FOXC2 MT2A NOS2 SRSF10 IQANK1 MBTPS1 IRX4 AFMID FREM1 DNHD1 GSAP CUX1 AGMO FPGT PNOC NAA38 RCN2 CFAP74 LAMA1 SIVA1 LATS1 TM6SF2 ZNF394 G3BP1 KIF1C CDC45 TFPT FAM219A ZNF212 CCDC150 WDR35 EIF4E2 ASB17 MEIKIN METTL2B NPHP3 PTGR2 HMGCL JAK1 CTCFL PLXDC1 ARHGEF39 PLGLB1 PLEKHG4B IFI16 DLG2 RHOJ ZNF365 BMP5 ANGPTL1 DTNA SLC1A1 RGS16 SMG9 HDLBP ARL14EP HGD ZNF233 ERI1 EDNRA LMOD3 DNAJA4 POLE PLCD3 TNFRSF10C CRYBG1 CCSAP FAM50B SLC16A6 KBTBD11 KIF26B BCHE SERPIND1 LYPD6B C7 SLCO4A1 TAB2 JAK3 KLRC2 OTUD3 POTEM GLRX2 FABP4 GFRA4 MYBBP1A NFIL3 PLD1 SLCO1B3 SCAI ITIH4 PAIP1 CEP295NL NFATC4 GJC1 GNL2 KRT81 CYP7B1 NID1 PARVA TAF1C CALHM6 SPINK7 CCNG1 BAIAP2L2 GLRX SCARF2 CCDC88B CLMN TMEM45B TMEM242 TMEM80 ZNF211 GRAP MAP4K3 PLEK ARHGEF7 LRSAM1 POMZP3 ADAM17 ECEL1 RAD9B MTPAP UBAP2L TAGAP SLC71A2 GAB4 S100P KTN1 ABCC5 PYGL PNPLA7 GALNT16 MTNR1B CRYBB2 SIGLEC6 SCP2D1 CYP26A1 CHST9 OSBPL1A TPCN2 LDHC CACNG6 MTCL2 GPR156 PCDHGA4 AUH EFCAB13 FBXL2 TST FAM153A PCDH18 AKR1C1 HLTF GNB1L KISS1R ZNF761 COPS5 LMO1 CHCHD5 IGFLR1 CSN1S1 PSMB5 DISC1 RGS3 FAM25C ANO7 NBL1 DIABLO FASTK GPR84 BOD1L1 CLEC2A PRNP RPEL1 FSTL4 NR1D2 SIRT3 KBTBD12 SOX8 SCNN1A GRIP2 SMIM1 PPP1R2B TMEM26 RNF212B FAP ZNF7 GLRB SERPINA5 ZBTB20 MCOLN2 RPRD1A ADAD2 DNAJC18 APOE HELQ PDE6C SLC46A3 LRRC24 PKD2L2 NUTM2E CLCNKB MATN3 NMB CENPO ARHGEF28 GSG1 CCDC163 GNA15 SOCS1 ATXN7 STOML3 COMMD6 LCN8 CYB561 NARF STBD1 OR2J2 IL17F STXBP5L POLR2J2 CARD8 C1QB CSDC2 GATC FBXO6 EPS8L2 RRM2B FLOT1 USP17L2 TMEM216 KCNH5 ATL3 FBLN5 AP3S1 TAMM41 L1TD1 AQP7 CCBE1 TCP1 COL3A1 RRBP1 CRYGD UBE2G2 LMO7 FMOD ADM CEP72 UVRAG RPN1 UBXN4 KRABD3 ABI3BP TPBG OR2T1 TFCP2L1 DNAH17 DRC2 FLYWCH2 MEIS3 ITPA ARG2 MEAF6 GDI2 TMEM132D GTF3C3 FBXL13 FOXO6 FUCA2 MAB21L2 HGFAC SMUG1 NLRC3 C11orf97 FAM222A PLEKHG5 PNP SH3BP4 ZNF786 C1GALT1C1L HDHD3 SYCE1L S100A10 SNPH ESRRB CDON LPP ST8SIA2 DRC11L SGSM2 AGER VIPR1 NRG4 MEPE TMC8 TGFBI UBASH3A BRCA2 CCDC82 PCDHA10 LTB RAX2 OPN5 CCZ1 TMEM65 MIXL1 GIMAP4 SNRPF TTC4 GPA33 TPM2 PLCB3 MYBPH LAT LDB3 SCRN3 NFATC2 NCALD C19orf67 RUNX1 P2RX2 GSTA1 EPB41L2 GPRIN3 KDM3A DELE1 TAS2R46 C18orf32 THY1 PLEKHS1 DNM3 PDLIM2 EVA1C ZWINT SPATA7 CEP350 TDRKH SIGLEC5 PHLDA1 SLC41A3 RGR SPPL3 PCDH12 PLCB4 CDKN3 C10orf95 CAMK2N1 SUSD5 RBBP8NL HPF1 CCHCR1 GFM2 ENPP5 SERPINB2 CPT1B MRGPRF MUC3A HLA-DQB2 LRRC3 GSTT2B ATP2A3 IL12B ZNF552 CDK1 ACACA ACSM1 ALLC ZNF263 PRAG1 TRPV1 CCN1 GDA CSF2RB PIKFYVE INSL6 TMEM45A SKA3 UGT2B4 UBR5 MS4A10 ARFRP1 MEPCE FLG2 KRTAP5-8 NAPRT HTR1B THBS1 MGRN1 LRP1B FLG ANKRD65 CENPV APOBEC3D GOLGA6L2 THRB ANKMY1 CCNY MMP1 CAPN12 SIRPB1 KRT80 ALKBH6 TPSB2 FNDC11 OASL WNT7A SNX25 POM121C PRB4 ATP9B CFTR CCDC32 KLHL21 MAP3K21 SLC7A6OS ALG1 CCDC141 ARG1 MIA3 ACSL3 ZFYVE27 LARP7 ONECUT2 KRTCAP3 WDR36 FBXW2 ZNF100 FNDC5 MUC5B CCN6 SAA1 KCNE2 VMO1 WDR88 HS6ST3 MAEL EAF1 PADI4 OR10G8 KLRB1 C17orf78 PAFAH2 MGST1 ZNF726 CASP8 PCDHGA12 NSUN4 SLC38A8 NRM CABYR PCDHB7 KANSL1 SMCO4 ANKRD60 RSPO4 PAX1 PTCHD4 MPIG6B HYAL3 BET1L HLA-DMB TPO SLC10A2 BCL6B RCVRN AK8 PSAPL1 NOMO1 AGTR1 VRTN MPPED2 GNGT1 GPX8 P2RY14 CFAP54 PCDHB8 TINCR LGALS16 MUC5AC KCTD9 CPA4 LGALS13 CCDC13 CR2 NAGPA C1QBP RHD ZNF180 LIFR CARNS1 ST3GAL1 MUC13 TP53 LRP12 ZNF514 VPREB3 ZNF410 PCDHGA2 DCAF4 FERMT2 GUCY1A2 TRPV6 SLX1B TRRAP KLHL40 RAB24 HJURP GPR171 ABCA4 RGS22 SYNGAP1 CEACAM18 GSKIP LATS2 MORC3 RPH3AL NAGS FIP1L1 STT3A ARL17A PGM2 ST8SIA3 BTNL8 GAS6 CD300LD SDR42E1 CYYR1 USP17L7 RFPL4B ASAP1 MRPL48 HSPB7 YAP1 PTH1R TBC1D3D PCDHB2 PIK3C2G SESN3 PXN NFKB1 RTF1 CXCR6 P2RX5 CLEC4A SLC10A1 ARHGAP27 SMARCE1 CPZ WFIKKN1 NAT2 THSD1 GHRL SMAD2 LGR5 PIGX TAGLN PIMREG PRDM1 RMI2 GPC6 KBTBD2 TCTN3 ELANE GBP2 CCL4L2 MUC6 AVP ETS1 DPP3 TP53BP2 SFMBT2 ZNF816 ALDH1A3 AKNA UBQLN3 CA11 ANXA10 LYZ EEF1AKMT3 CYBA SMIM38 ERG SLCO2A1 ADIPOQ SLFN13 NMNAT2 PPP1R15A USP44 HTRA3 CDHR1 RAB7A LIMCH1 MGAT1 PIK3R3 CCT6B DUOX2 TIFA DSP EFEMP1 SCT PIP5K1B XKR9 RNF148 ERVW-1 AIRIM HDDC2 SUMF2 STIMATE RGCC CCDC187 CD33 ZNF559 PMEPA1 UBE2O CC2D2B PSMB3 FH PSORS1C1 SLC7A9 CYP24A1 PIGBOS1 PLXDC2 EOGT EIF3D ARSI SAA4 CD83 FRYL LMNB1 MYO1H MPPE1 PDLIM1 PCDHGB4 NEUROD1 CEMIP SLC39A3 PAAF1 HLA-DPA1 PAQR5 SMYD2 S1PR4 CPLX1 PCDHA9 IL17REL OC90 URAD MAJIN PIGV ITGA9 TMEM44 FCRL4 CDH16 POLH ZNF71 CCAR2 SLIRP TPTE2 ACKR3 FUT2 SPG11 PCDHGB1 HGF PRSS8 MTA3 STIM2 FER CKS2 SNX19 CSNK2A1 LAPTM4B SORBS1 LRP11 SLC5A7 GDF5 NDUFB4 IFI6 ALKAL1 SYCE1 SRSF5 GHITM EIF2S3B ZFP37 WIPF3 PM20D1 TTC39C ACYP2 ST3GAL6 IFIT1 CD14 SLC52A3 KLRK1 KCNE4 VAMP8 MRPS18C TRIP10 DAND5 NTM POLQ SPATA20 PUM3 ZNF713 ANKK1 GALM WBP4 CDSN RORA OOSP4B RAB17 APOLD1 CTPS1 GSTA3 AVPR1A CTAGE6 TWSG1 CCDC66 OR52E4 HLA-DRB1 IRGM NCK1 NAF1 CFAP97 GNG4 MUCL1 POMC NACA PWP2 FCRL1 ID4 EIF5A RNASET2 LILRA2 FAM171A1 ACADS TMEM14A HLA-DPB1 SIRT7 GPR149 ERMP1 BAMBI PDLIM5 ZFAND2A PCDHB5 SMU1 GATM GSDMD GCNT1 SIGMAR1 TMEM272 DENND2A ZNF273 NDUFAB1 PRR23C SOX21 ARMC6 DFFB PPARGC1A PRB2 NLRP2 MMP9 DHFR KHDC1 SHOC2 SULT1A4 OSBPL3 LRRCC1 PRR27 CYB5R3 SLC12A7 PSG7 C3orf70 ADAMTS9 ASIC4 PPIH ADCK5 CROCC MRGPRE KRTAP10-4 HCFC1R1 RGS7 LAMP5 GTPBP3 HAS1 ANKAR LRRC20 AUTS2 NWD2 TAS2R43 TRMT6 P2RX6 RHOC DNAJB6 SFMBT1 RAB38 PSMC4 KCNJ10 ANGPTL8 ACSF2 SLC5A8 KLHDC7A MAP1S GATD1 ZP3 NINJ2 AHI1 MOB3C ZNF354A CCDC169 NSUN2 KRT83 TMTC2 ITGA2B MEDAG EVI2B DPH1 HEXD SLC5A12 AGXT MMP13 MTNR1A NDRG1 ALK SH3BP1 ZNF283 PSCA MPP2 ATP5MF ARVCF PI4K2B IFI30 LY6D OR4D1 MCPH1 SLC25A17 PRLR LINGO1 CD59 ATG14 FRMD5 MOGAT1 MYRFL CATSPERH ATOH7 CYB5R2 RFTN1 SLC35E2B PWP1 GPR88 PROP1 TMEM179B D2HGDH OR13A1 ACOX1 ZNF670 ZNF549 DYNC1LI2 SPATA9 PDGFRB CLIC1 MANSC1 C11orf52 DAB2IP GALNT6 SAPCD2 IL1RN TMEM217 CTDSP2 SIK1 RAB44 LPCAT3 FXYD7 PADI1 DZIP1L BDH2 SERP2 SLC35F1 SPON1 ITGB1BP1 PCNX3 PIK3CD GPR161 GYPC TCN2 TOM1L1 RRM1 SPINK9 RBP4 ADAP2 ATP5MC2 RAB3IP SFRP5 VLDLR ZNF44 CFC1B PLSCR5 GRID1 ALOX5 PRSS54 TMPRSS3 IL10 CRISP1 MED25 COQ6 RRP15 CEP164 GPR55 SPCS3 VWDE RPP25 ZNF695 MZT2A LIN7A COX8C OR14J1 CENPF TBC1D31 DMP1 FSD2 CERS3 RARRES1 SCART1 TMEM130 HLA-F C22orf15 AQP3 OPN1SW GLG1 OSGEP AIFM3 TPMT GLI4 PNO1 MT1E PLEKHA8 ULK1 PCCB ABCB4 PRH1 EPHA5 KNG1 MAP3K9 ALDH3B1 CENPK C1QA GCKR HSPA6 UBE2F PRSS36 CHDH FANCC LRRC2 PTGER3 EME1 KCNK5 UPK3BL1 SLC35F2 HES2 DMRT2 GDF7 MYCT1 EFCAB7 NUBP1 DNTTIP1 UBE2U DLG5 DMPK SCGB3A1 GK5 RFXANK ENO3 HOMER3 ANKRD66 ANKRD31 RNF8 ZNF248 LILRB5 KLHDC4 TMT1B MRPS24 PRICKLE4 HOGA1 CPAP ARHGAP11A ZNF26 TIMM44 ISG15 BBS2 F2RL2 CABLES2 KNDC1 SLC12A5 LYVE1 TASOR2 TOR4A AFAP1 FAM184B AGMAT ESPL1 DCDC2C UTP4 CIAO3 PROX2 CLRN3 ZDHHC11 DEAF1 CBLN1 IZUMO4 TBX2 COLEC12 ANXA2 SLC7A2 C6orf163 IL21 ATG5 PRKG2 RESP18 HLA-B GNPTG TYMP UPF3A AOAH HLA-DRB5 DEPDC7 SLC3A2 BACE2 CTSA SRD5A1 DNAH7 DAD1 LAMA5 PPFIA1 IGLL1 NPIPB13 P2RY2 TMPRSS7 PPP3R1 XCL1 SNF8 GAL METTL4 IQCN ROR2 ATP6V1B2 SLC26A9 CD5 SCARA3 NBPF3 SRA1 HBG2 ARPC3 CHRND PDYN PTPRG TPBGL TAP2 KREMEN2 ZNF320 FAM185A STX18 NOTO PRSS56 SRPRB HEATR5B CARD11 KCNC2 TTBK1 TRMT10B VHLL SOHLH2 DUSP5 RBP1 PAX8 IFT54 SPDYE2 CLEC18C PKD2L1 TDRD5 TXNDC15 PIEZO1 HRNR RAG2 OR52N1 QDPR PDK1 GAL3ST2 LLGL1 CFAP126 C11orf42 SLC15A2 SSUH2 DEFA5 DPPA3 SLCO1B1 MTCH2 CCDC81 FAM163A FTO ZNF716 IPPK KRABD2 IVD CIP2A CHAF1A RPL27A HMGB4 EYS SNRNP48 SS18L2 TMEM63C PCP2 SRRD PEX14 CDH3 RNF183 CDKAL1 PTGES SUMO4 CTDSPL2 LPAR5 GOLGA7 GLT8D2 CYP4F12 SECISBP2 RAB37 KCNMB1 RWDD3 CASP3 ALDH4A1 ANKFY1 RPRD2 TMPRSS9 SDK1 BIRC7 DBNL KDM2A FGFBP2 FHL3 OR56A3 CHRNE SMLR1 PSG4 NOXRED1 SEC31B APOBR EBPL LIPT1 GSTO2 PIWIL4 APOC1 RETNLB WNT2B TEX261 LCN1 RNASE4 MICU3 TENT2 ARL5B HLA-DQB1 SLC22A31 FAHD2B LRCOL1 ART1 RBPMS2 TEX47 ARHGAP35 SURF1 KRT222 POLR3D NPPA LY6G5C TRIM6 NES KLRF2 KCNAB3 SAA2 DHRS4L2 GNMT PHRF1 HLA-DOA TSLIG3A CLCN7 TAS2R1 CRYM NPIPB2 TAPT1 SDHA CD1D ZNF823 CDC42BPB FLYWCH1 TECPR2 BZW2 LIN28B DNAJA1 FGF8 SVBP RPS9 CHAD BTBD16 VSTM4 SSR1 PAPOLB CMSS1 AMH SLC28A2 A2M MSTN FBLN2

Column: 41588_2024_2050_MOESM5_ESM.xlsx-Inhibitory_Neurons-Gene
Genes (615): CPSF1 OR9A4 VSTM4 MICAL1 ITLN1 MEIKIN GCM1 PTPN13 EPYC NPIPB2 HAX1 CH25H RANBP9 SLC17A9 C6orf136 CYSLTR2 ATP5MF FTSJ3 CALML6 METTL2B PLGLB2 RPGRIP1L NDUFV1 RNF39 SNTG2 OPCML FSHB DET1 IFIT3 SERPINE1 C2orf81 ZNF761 GOLGA8B PPFIA1 CHRFAM7A EEF1AKMT3 ADCY2 NFYC MAP1LC3B2 SCRN3 C3orf52 MGAM CRYBA4 RANBP17 PTOV1 FGL1 HIGD1A MB21D2 DMTN SBK2 ZCCHC17 CTNND1 TBC1D3D ARL17A STK31 MANEAL LCA5L ALDH3A1 CPN2 TAS2R31 UNC93A CTTNBP2NL PCDHGB4 KRTAP5-2 HTR5A GPR171 APOC2 SLC36A3 ZNF831 HS6ST3 CHRNA4 COQ9 ZNF667 CCND3 OSBPL2 HSPA14 CD53 KLK12 ZKSCAN3 ANKRD18B METTL27 FSBP TNK2 PCDHA9 FAIM SBNO2 ZNF524 HS3ST1 LY6G5B ST8SIA3 MRPL41 C5orf52 CASP14 ELAVL1 MAML2 TLR6 HLA-DRB1 SEC14L1 PARP4 CALU TAP2 TBC1D30 TM9SF3 MROH6 S100A8 HDDC2 RPL26 AOC1 ARL1 RNASEK NFE2L2 MGME1 HLA-B SENP2 SCART1 PPP1R27 CNGA1 ANKRD24 LACTBL1 KLK10 GATAD1 AGMO LPP ASGR2 RAET1G MBTPS1 PRR15 SMIM22 DZIP1 FAXC CD58 R3HCC1L UBASH3A TERT ZP3 CASZ1 GRAMD1C UBAP1L RRP15 SUSD5 SPDYE2B XPNPEP3 TGM7 LPCAT3 SLC35D1 FSIP2 GJB5 OTUD7A C1RL ABCA1 LSM3 GDAP1 PTGR2 HLA-DOB HLA-DPA1 DHX35 DHRS9 FPR2 BEND6 LIPT1 C7 MRPL10 ADAMTS8 ZNF639 METTL16 SIRPB1 CA6 NAAA KYNU ZNF600 CCDC92 KLHDC4 AGBL1 CLEC2A MICAL3 C1QTNF9 MTRF1L ZFP42 USP7 SLC5A9 EFCAB7 PLBD2 FBXW9 BTBD3 MAPK1IP1L TNKS2 COX6B2 DOT1L MYO15A RCHY1 PPP5C SAA1 TGFBI COX4I2 HAUS6 D2HGDH DRC4 ZNF354C CCDC138 PTPN6 NPIPA5 SNX13 ACCS GADD45B PTPN23 GML ABCA4 TXNDC15 MATN1 SAAL1 PWP2 FAM78B PCNP ULBP1 IRF4 ADGRL4 FFAR2 TBC1D8 ATR RSU1 CYP2A13 MFSD11 HINT3 ART3 PTGIS ZDHHC11 F12 TTC32 TRPM6 SNRNP35 TREML2 KTN1 PM20D1 MT1M GLIS3 NOVA2 MDH2 CLEC18C CLIC4 BRSK1 ZNF765 WDR11 IL1R1 PDE8B GSTP1 COL6A2 CFL2 PPP1R7 TSPOAP1 TUBA3C SPCS3 HBG2 CP BCL2L12 MAP3K4 MFF HK1 STOX1 DLG2 HLA-DQB1 B3GNT8 C22orf15 PCDHA4 ZNF577 SRSF3 OPN5 GOLGA8K CAPN15 DHX38 TOP3B SH3BGR CHMP6 CLEC18A TRAF3IP3 CANX BMP7 GRHPR SSC5D STAB1 UTP15 PRAP1 DPEP2 UBE2E3 TNFSF4 RC3H1 YTHDF1 CAND1 ZNF732 FETUB CEP162 LPCAT1 CNPY4 TRIL PCDH15 PLEKHH2 IGSF9 SETD3 CHD8 NR1H2 SPP1 KLRB1 TAS2R46 TAF1B AKAIN1 FAM240A ERGIC3 POLR2D RPN1 NEUROD6 LDLRAP1 FLG DOP1B IGFBP7 TDRD5 A1BG FBXO17 BCL11B ADGRE5 POMC HPGD IFNAR1 DBNDD2 GNG13 NUCB2 ADM2 ERAP2 PHB2 TBXAS1 ZNF215 SAMSN1 CFHR4 NPHP4 XKR9 ACTN4 CALN1 SFTA2 POLE2 SLC35B1 ATF6 SLC5A7 MTCH2 ZDHHC12 ADH1B SOX8 ZNF410 C11orf97 FOXS1 HBM SP6 MAD1L1 WDR97 TEF SLC7A2 SMYD2 ARPC4 LINGO1 BDKRB2 TBC1D22A PATE4 FBXO43 SDHA AAK1 MMP9 RUNX1 CRYBB2 KLK3 DCAF6 SLC36A2 WDR37 TAF11 ZNF880 KRTAP5-10 HOOK1 OR6C4 MSR1 EPHB4 ULK4 ELP1 TMEM14B TMX3 PANX3 HSP90B1 FGF6 MSC TPP2 PRF1 TRABD2A INPP5F ADAMTS18 PGBDF TYSND1 SPATA24 FABP12 ITPKB ACAA1 TPSB2 YAP1 APBB1IP CASP8 ARL14EPL DHRS7B HMGCS2 OR51E2 ALLC SCAMP5 GOLGA5 FBXO7 SOHLH2 FBN3 SLC11A1 TRIM31 ZNF718 PTPN14 SHISA3 DIMT1 PATE3 PPP1R3E SIGLEC5 ANGPTL1 FLI1 FBXO34 ITIH3 GHRH TNPO3 DCAF11 ZAP70 BEAN1 TYRP1 ATXN7L3B ZSCAN31 SCARB1 MTBP SIGIRR EME1 RUVBL1 CA8 ISG15 ENTPD2 LY6G6C KRT39 POR SUPT16H DEAF1 TGM1 TBPL1 PPP4R3A ZNF280A RNF113B CPLX1 CERS5 RUNX3 COL3A1 SLC52A3 CCDC163 MIGA2 C5AR2 ADAMTS16 RTF2 AACS TESC COQ4 STON2 MRPL54 XRCC2 RPL8 DMTF1 UPF3A TF GCLC CYBC1 CDHR5 VN1R1 MPIG6B ATP2B1 ELFN2 ADA ZNF728 CCAR2 USP43 TMEM35B CCKAR PROM1 CFB POTEJ RGS14 ARHGAP26 MTUS2 IFIT1 GOLGA8N C11orf91 SLC41A3 EGLN3 SBNO1 ADCK1 ZNF320 TIMM13 GSTA3 CPXM2 SRGAP3 INO80D ATF6B EIPR1 USF1 HYI TMIE DNAJC15 DLK1 MRGBP STIM2 FXYD2 COL13A1 NPIPB9 NPSR1 MAP2K7 ROPN1B TNNI3K TNPO1 TMED5 UBOX5 DERL1 CDYL2 GTF2A1 BCAT2 G3BP2 AIMP2 TACO1 IL15 ARHGEF19 DGKD CASP4 PCDHB2 EPPK1 TPMT IER3 ZNF652 XRCC6 FAM174B ITGA8 PDGFC STMN1 IFI6 HCLS1 IDE ADGRG7 CABP5 FIS1 TAS2R43 CMTM1 DPP6 STX16 COMMD6 SYCE1 RPS3 STPG4 KLRC2 TAX1BP3 SLC61A1 TNNI3 ART4 BMP8B PRAMEF20 TERF1 FMNL3 CD164L2 ATG5 SMARCA2 KANSL1 CRBN LSM7 ALOX5 TATDN2 ACCSL C2orf80 USP49 DTD2 SLC28A2 ZNF791 SPDYA TRAPPC10 ALPL ZNF557 MISO1 LIMD1 HSP90AA1 RHD OXER1 GCLM SCGB3A2 ULBP2 SLC25A22 GUCA1B HIKESHI ACVR2A LYPD5 U2AF1 KRT19 TAS2R50 MRPS18C ZNF726 GAK LEKR1 LGI1 PROCA1 RAD9B DNAJC18 SPON2 NUP210 SCRT2 SKOR1 CNIH2 TAS2R10 POLR2J2 PRPF40B PITX3 RAMP2

Column: 41588_2024_2050_MOESM5_ESM.xlsx-Microglia-Gene
Genes (649): VSX2 TBX19 UBC SIRPB1 MUC20 GALNT10 CYP4V2 ZNF253 THRAP3 SLC7A6 PLA2G4C PLPP1 RBM45 PPP3CA BCAR3 SEC63 EIF5A CFAP410 SOHLH2 ZCCHC17 HLA-DRA DYM ZNF444 KIDINS220 IQCE RRP7A HOPX ACTA2 LILRA6 PWP2 DLX5 IGSF11 ANXA2 TAS2R19 BRINP2 HOMER3 TGM4 AXIN2 ORMDL1 NOTCH1 ZFP57 RAP2A ADAMTS9 CCAR1 WNT6 TLN2 RARS2 MYO5B NAALADL1 FBN2 IZUMO3 LPCAT3 ACTA1 ANK3 SETD3 TAF1D ATP2B2 THNSL2 FTO PLXNA4 NFIB TAS2R20 TEX26 MED13L FEZ2 RNF168 AKT1S1 IK CACNG5 MYBPC2 RRAGA DMRT1 NOX3 EBLN2 POLR3B THBS4 NAV3 PAK2 LMNA KIAA0232 GALNT2 DCTN4 HSPA13 TMED5 DNAJC13 SIK3 THBD CPNE4 CAMSAP2 ETV3L ARMC9 SHLD1 RGS2 FOXJ3 GMPPB ZIM3 ETNPPL ALG1 TNFRSF11B FCGRT SLC18A1 CORO1C FAM135B FOXB1 TBC1D12 PCDHGB4 NDUFS5 RIN3 MRPS25 FGF9 PHIP C18orf32 AHRR TSPAN14 MSH4 SMIM35 PLBD1 IL15 SH2D7 ZNF100 SHKBP1 TIGAR GAN CNOT11 FCER1A RELCH FES GPBAR1 MYO1A ZNF594 UROC1 EPX GRIP1 LYN CD209 EMC2 SPTLC1 PEAK1 SLC2A5 MFAP3 OR7D2 MAN1A2 ATXN10 FSAF1 TCP11L2 ELMOD3 CCN4 CXCL8 SORT1 HLA-DRB5 UNC5B FOXA3 TRIM29 GLDC FBXO15 RGS3 VANGL2 GAPVD1 MFGE8 OPA1 IGSF3 PIBF1 CIMAP3 FOXH1 NHERF4 RBM17 AMBP TRIM69 MICU1 MIXL1 CALHM5 ZNF524 HASPIN CYP20A1 CPAMD8 MYOM3 SLC45A1 RAP1A APC2 WIPF3 BICDL2 KIF5B SNX11 ITGA3 ITGB1 MS4A14 ZNF215 SUSD6 ADAD1 SYT17 PFN4 IRF2 ADAM28 RASGEF1C MAVS ARHGAP44 NPHS2 TMEM131L ADPRM F11R ANKRD36B CDH23 ZDHHC14 NTM DBI TIPRL ASCL2 HSD17B7 GALP LRRC8B SOWAHB SCGN ASPM ZNF649 NPAS3 CRYBB3 PARP14 ABL1 ZDHHC13 NR1I3 SETBP1 LRMDA PCDHGB2 FXN FGF12 RPS25 CLINT1 OR7A10 RGPD4 LURAP1 MLH1 OR3A1 ZFP14 PPIE NKAIN4 ALKAL2 DNMBP RFX3 PTPN14 TMCC3 CSNK1A1L AGAP3 PLEKHM1 TBC1D10C ARHGEF10 TCAF1 SLC5A5 BRD7 LDHA ZNF804B TBC1D10A DDR2 FGF17 MUC22 HBQ1 RAF1 CARMIL1 SHLD3 VASP AGO3 HDAC4 ADNP C19orf33 GNA14 EBF2 PUM1 TM4SF19 MYH8 ZNF222 DCPH1 MRO SP3 MUSK PLD5 CYYR1 COPB1 FAM53A DIP2B BICRA FGF7 QSOX1 NRP1 GPR137C APOC2 SIPA1L2 PHETA2 IDUA C12orf76 P2RX5 MYBPH OPTC TBKBP1 EP300 CDK20 NPIPA5 TTR RAPGEF1 ADGRD1 C14orf93 NAA20 CHN2 DTNB RHOD CLCNKA RAB35 SOX1 DDO B4GALT7 DCAF15 CAPZA1 COP1 NDUFAF6 CMTR2 GLB1L3 PLAA EXOC1 ADGRE5 TMEM270 MYH9 HSPA9 STK10 SIPA1L1 DRG1 PKP4 ANKRD36 LSM14A CFAP74 MAPK1 LYPLA1 AFTPH SHROOM3 HLA-DOB SUSD2 CIITA VMP1 EXOSC6 SIRPA KIF26A NSUN2 CENPS ZNF660 SDF2L1 DIP2A FRYL NPIPB13 AKAP10 HTRA3 TDRD10 RETN GIPR PPP2R1A PRKCZ MRPL19 CIB4 ZNF490 CPNE5 MICU3 TOP1 MUCL1 ZNF469 SPIRE2 FAM110C STAB1 ADAMTS12 MPZL1 NUP98 KCNG1 PSMC6 USP29 HNRNPR TRIM61 TRAPPC6A ARHGEF28 BRD1 TASOR2 DOK7 SPCS3 GFI1 AP1S3 CHI3L1 USE1 SIK2 BUD13 NLRP3 NLRP4 RNF2 HOGA1 HNRNPH3 MRPL46 KIAA1549L TMEM200A RASSF10 SFTA2 SAXO2 LAMTOR3 TRAPPC10 CCNG2 LGALS3 STX16 NLK SAMD1 C2orf68 GRHPR CA11 GBP4 RWDD3 ERVFRD-1 BBS5 LIMD2 ARHGAP22 SLC52A3 ARFGEF2 NSMCE3 CHST2 PIWIL2 MTG2 SIGLEC12 SLIRP PCNX2 DAAM1 YY1 PRDM5 SNW1 PCLO FFAR2 RPA1 SDCCAG8 ATXN2 PTPN12 EPHA8 SMG1 HPSE2 GDF9 C11orf96 ST3GAL3 C16orf78 RPSA SNX18 LRCH3 EGLN3 NAGK KDM4C PRUNE2 MLLT6 PXDN NUCB1 MMP1 NMRK2 NFATC1 GATA3 PSMD14 COX20 KCNIP1 NQO1 TTC7B WBP2 GRK3 NBPF9 ZNF836 CLDN7 DCAF12 MR1 PRPF8 C18orf63 MZT2A NT5C2 RPL7A KLHL6 ALG5 VPREB3 CDCP2 PTPN6 MYO1H PWWP3A TIAM1 ATP2C2 AKNA ARRDC4 SDC1 FBXO34 IWS1 CCSAP ARL17A ASAH1 PLIN3 FGL2 SRSF3 NPTX1 MXD4 HLA-DMA YJU2 TPRA1 TMEM243 CPPED1 HABP2 PTPN7 C2orf69 BBS4 TRUB2 OPN3 IFT74 SUSD1 SKI SUPT6H HELZ2 SMOC2 ARL16 NRF1 PLEKHH1 SDK1 RBM12B DNAJC17 NIPAL1 NBAS MGMT LRP8 RNF150 ATXN1 BIRC7 DLGAP2 PDE3A ZNF506 NFIC GPR12 C1orf232 POP4 PEX26 DMKN ING4 ELAVL1 AKR7A2 PPP1R14C HLA-DMB PLEKHA2 ERICH1 SLC25A22 FCRL3 MSR1 GRB2 RHD NDST4 SHPRH HNRNPM F12 CAPRIN1 TAS2R46 MRPL43 RASSF4 LRFN3 CIMIP2B CRHR1 FGF20 LGALS2 GLCCI1 ZNF84 ROPN1B CRY2 DMRTA1 PITPNB NAPRT HMG20A B3GNT3 CLU SLC67A1 RAB3IL1 IGFL4 NUTF2 VPS26C RDH8 DLEU7 ABLIM2 DLL4 LMO1 GLB1L LY6G6C DLX1 EPHA3 CCDC27 LRCOL1 NAF1 PIGR HEPACAM2 TRAPPC9 CTNNA1 PAK1 TAF1B FAM3B P4HB LRRC47 VN1R1 MPV17L ACTC1 TRIOBP ACTR3 ATP6V1A C6orf163 ENTPD4 DCLRE1C RPS6KA2 MEI1 ZNF641 ATF7IP GDPGP1 ANKH CAPN7 ZNF83 TIAL1 CABLES1 SMIM12 BTNL2 DCAF10 GPR65 DKKL1 PARS2 GNG13 SVEP1 EDDM13 CTNNA3 CARD11 TACC3 PGM2L1 MCM3AP KDM2B HHAT AHCYL2 SAMD7 GJB4 MAPK8IP3 ZNF667 GPRC5B CNOT6 XRN1 CMTM1 B3GNT8 NIPAL4 HUS1 CCDC30 NSF GJA9 PID1 NRDC UBE2N DYRK1A ENKUR PLCXD3 KIAA1958 BCL2L14 CCDC152 UBE2G1

Column: 41588_2024_2050_MOESM5_ESM.xlsx-Oligodendrocytes-Gene
Genes (1571): NBPF9 ABCA9 ABCA3 HLA-DOB ECE1 GDI2 TIFAB GPR55 ACAP2 WTAP C2orf76 WASF2 RUNX1 SP3 DPT FBXL22 NCMAP ZFP2 ZNF597 KLF1 LRRC75B LAPTM4A GRM7 SPEN ITPKA ANK1 EGFR LYPLAL1 ASPN NME8 MYT1L SPATA31F3 SH2D3C EPHB6 ART5 ARHGAP28 NDFIP1 SGTA WNT11 POGK NPY2R SOCS5 GOLGA6L9 SMCHD1 TAS2R1 TBX4 PSD SLK ATR KCNK10 CEP85 IRX4 ZBED3 NPHP3 FABP12 SRXN1 TDP1 NET1 BORA AS3MT FBXO9 NLGN1 OLFML2B ZBED4 LILRB5 ETFB STX19 RRAGD LEKR1 SCMH1 IPO13 ZNF880 HLF CIMAP1C HES6 CRHR2 EXTL3 TJP3 SLC22A10 MTERF3 MYO1A FAM174A ZCRB1 ERP27 ZNF507 NBPF10 DLG4 NELL1 CRHBP AUTS2 ROPN1B CCDC136 C11orf87 ACAD9 MT4 SNX6 HOGA1 PCSK9 CDH19 PSG1 TAS2R4 IZUMO3 MFAP2 MBP PDCD11 TEX29 TNIK ZCWPW2 DPH1 TTC36 ARHGEF12 COX10 RETREG3 AHCTF1 ELN ARG2 ZSCAN31 BTN3A1 PCOLCE MYO5C DIRAS2 PAPOLB RECQL5 CDIP1 GATAD2B WFDC13 RIPK2 WDR97 XKR9 ANKRD45 TRPS1 CFHR1 THOC5 ARL14EP MRPL57 SENP5 OR2L2 ZNF518B GCNT4 GHRL HS3ST4 PCBP2 NF1 NUP214 RPS21 LGALS12 TRAP1 ADK PCED1B ZFP3 PPP4R1 CDH8 USB1 NDUFB2 XYLT1 BTBD17 PTF1A FOXN1 KLRC2 FAM184B ZNF653 PLCB4 NOLC1 CREBRF DCAF15 POU4F3 ANXA6 MTERF4 VPS13B INTS6 GOLGA5 CCL3 MEDAG CYTH2 ZNF280A PA2G4 IMMT MCM8 CRYBA4 ZNF177 KLK2 RANBP3 LEF1 OR1I1 ZNF423 KCNMA1 LRRC71 EMC1 MYADM TTLL4 HSPBAP1 ANKRD44 GSDMD ITPRID1 KIF17 TPST2 COIL MAPK14 BARHL1 LIAT1 KRI1 PAQR7 ACOT1 CALHM1 PPP2R5C CMTM4 COL9A1 CCDC82 PCBP4 CBFA2T3 TRRAP BTBD3 SDC4 WIPF3 NEUROD2 CNBP GSDME SPAST PUS1 RFC2 PRR15 RAB6C STAP2 SS18L2 GPI ZNF534 ERP44 ARL17A CYP2D6 KLHL28 SDHA TRPC6 R3HDML POLN COMT PGA5 ATRNL1 P2RX1 C14orf180 BANP IPO11 PAXBP1 UNK SMIM35 MAEL AATF RBM11 CAMKMT ZNF713 LAMTOR1 ELOA FUT2 ADAMTS18 CAPN15 WDR25 PSG2 NBAS ISM2 GNAL AMH ALOX15 SPSB2 PPP1R2 COBLL1 OR52E5 NPAP1 CYSRT1 SCHIP1 CLPTM1L TRMT44 NAT2 ATG7 CDAN1 BIRC7 GRK3 AMACR SNPH TTC33 PDE1C PAH DNMT3A RNF14 TBC1D22A BBC3 VIPR1 MT3 ZNF587B LURAP1L HAPLN1 HLA-DRB5 EIF5A BAIAP2L2 HDGFL2 ZNF354A TNFSF12 SP1 EIF4G1 ILKAP RAC1 FAM193B NRAP SCP2 IFITM3 PCDHGC4 CTSO MSI2 TRPM1 DDC SH2D3A NTRK3 SLC1A2 SLC16A14 TRHDE EFTUD2 HEBP1 GOLM1 FAM171B SLC13A4 BTBD6 STMN3 SS18L1 MC5R TCF7 COPB1 USP10 FAM171A1 ARL8B SCN10A DNAJC15 ZSCAN4 PTGIR INHBA LPIN3 HLA-B RALBP1 NCOA4 TNS3 PRSS55 LUC7L3 COQ9 SPINK1 FLRT1 VPS41 PATE4 ADAM19 ING3 HIPK1 C1QTNF9B WNT2 DNAH17 COLEC12 CHN2 EIF4G2 WNT7A ESR1 ADCY8 IGSF9B AHRR KLK13 RIPK4 GCLM PDAP1 SUCNR1 GNG2 RPRM BORCS5 TUBAL3 GPRIN3 SPC25 GRIN2A EXT2 SUSD3 CCDC122 SHISA6 GAL PPM1E THOC7 ZG16B MAP2K7 RDH5 ANO8 TXK PKD1L1 PRSS27 TTR SLC18A1 MCM9 HTR6 SLCO1B3 TAS2R14 GALNT14 KLHL7 EIF4EBP2 GLIPR1L2 ELMOD2 GNE DOCK8 ADGRG7 BMP2K RAD54L2 SLBP PPP4R3B NOP2 RIMS4 PITPNB FOXRED1 PLEKHS1 AVL9 ZIC4 CCNK ZNF443 SUMF1 CFAP97 FCGRT HUS1B GSE1 UNC45A FARS2 MAP1LC3C CHST15 CDKN2C NBPF3 GTF2F2 GRB2 HTR1D TRPM8 INSL3 MRPL23 TTC21B YTHDC1 ZNF334 QTGAL TMPPE NSUN2 CARD8 SRR SLC37A3 DRD1 SLC27A4 RUVBL2 ERC1 PUM3 DNAH9 YOD1 GUCY1B1 DHRS1 BACE2 MPZ PCDHA11 EYA3 GNAS CAPN7 IL4 SLC12A6 CUL4A ZNF799 C19orf44 ZNF596 ICOS DEFB1 OGFOD3 STEAP1B PALLD MTR SETDB2 NDUFB7 IGLL1 CYP4F12 JUP GPR68 GALP SPATA24 DDX11 JPH3 UNC93A CKMT1A ITGA2 CAPRIN2 LYPD6B CCDC178 TTC28 ZFC3H1 ZNF425 KLRB1 BPIFA3 ZNF484 CFAP46 ISL2 SSX2IP KYAT3 CCDC188 DYNC1I1 SYNPO ARL15 MAPK1 POLR2J2 CCT5 U2AF1 MRPS11 WDR20 TBC1D3D TMEM80 KRTAP5-10 UBE2L3 MGME1 B3GALT5 RUNX1T1 NPIPB9 GSTM1 RSPO4 KCNH3 ADAMTS16 F2RL1 SERPINA5 FUT4 PCDHGA8 RPS15 ZIC5 IL12A TYR OR5B12 DSCAML1 GALNT6 OR52K1 IFRD1 NUCB1 BTBD7 SDK2 GRID2 FAM131C PSG4 PRAP1 OXLD1 SIX1 WBP4 TMEFF2 CAPN8 TMEM161A OR2AG2 SKAP1 RAP2A CCDC77 ACVR2B SMCO4 ERBB4 NKX6-1 NDUFA10 PPP2CB C8B OR4F17 NSMCE4A IL1A ARHGEF39 FABP4 OR7D2 UPK1A PLEKHA3 ARL3 ZP3 OSCP1 CR1 GLB1 CYTL1 GOLGA8B ZNF671 AGTR1 TTC4 ARHGAP20 DPH2 GPR87 MTMR6 RNF216 HDLBP PLPPR2 WFIKKN1 CAMK2B KIFAP3 PRXL2A CTNND1 ING5 WNT8B CSTB PCP4 CAV1 METTL26 ZBTB35 PROK1 TROAP METTL4 RPA2 SLC6A12 LRRC37A TRAF3 LRRC72 PHLDA2 OR4D2 MTCL2 RPAIN GNLY NEUROG2 BTBD10 RNF141 CCT3 GJB4 HRG ARL16 PNPT1 SELENOW RTN4IP1 SFTPC JPH4 ZCCHC7 STX7 ESPNL KLRC4 ALOXE3 TAS2R31 COPB2 TNFSF10 SUOX CBX7 ITGA8 SCN8A EPHB4 CAMK2N1 TNNI2 SLC22A31 ERVFRD-1 OTUD1 MFNG C15orf40 RBM19 NEB PARL IP6K3 ZDHHC23 COL6A3 WIPI2 DYNC1LI2 TBC1D20 MAK16 ABI2 PLA2G7 TFIP11 CARMIL1 THSD7A CCNH DUSP19 SOX17 TRAPPC12 NFATC2 TAS2R8 PIP5K1B CMTM8 EXOC3L4 FBXW7 INTS12 FGF8 CCT2 MIA3 FOXF2 FRRS1L ARL14EPL KIAA1614 SCLY PEG3 PACRG TGDS OR5AU1 NPIPB3 COQ8A SHB PITPNM1 LRRTM1 PCDHA7 LIPA MIER3 CDH4 CRADD NGDN AMPH ZNF69 SLC2A9 UBXN10 KANK2 SELE PLEKHM1 FGF18 BICRAL SH3BGR LRWD1 ARF1 TFAP2A TMEM202 HLA-DPB1 MAN1A2 CLIC5 LMCD1 PILRB FRMD4B MAP3K2 ZNF70 TSPAN18 BTN3A2 MLKL SUV39H2 ASPHD2 PRRT1B CDSN NPNT KRTCAP2 MRPL20 TBC1D2 PEX26 PRLR HIC2 SEMA3A PRSS41 MYMK QRICH2 TBX18 FGF12 CAMSAP2 PRPF18 SNX21 SIGLEC6 CDC42SE1 ZNF639 GPR27 GPD1L PPP2R2D RBP2 ANO2 YARS2 SIVA1 SMYD3 PPIE PTPN3 ODAPH C11orf21 ATP2A3 CALD1 PSMD3 NMNAT1 EIF5A2 NPPC DDX4 GNA14 LRP1B CRYM DOK6 CENPC NUFIP1 SHH COX4I1 CIRBP LANCL1 TAS2R30 SPIRE1 TGFBR3L ERCC3 ENPP5 CLCN7 CCDC87 S100B P2RX5 MEIKIN KLRG2 FAM20A OSGIN2 OR5B2 CRX RPL9 FBXW2 MROH2B HLA-DQB2 CPA1 ERRFI1 LHPP CBLB SLC6A20 SLC35A4 PABPN1L YTHDF2 MTURN ADAMTS17 UBR2 CDC42BPB IFI27L2 ZNF606 JUNB STK25 LMTK1 PLB1 TMEM220 BIN3 CCM2L GSTT2B FAM209B LRP10 EIF4E3 TBCK AMBRA1 ABCA13 LTBP1 TOB1 PCSK4 PHYHIPL IL9 EDN2 ABRA KCNQ3 ABCA8 LBX2 CRYGB GABRG3 TWIST2 CCL4L2 CPB2 POMC ACOX1 R3HCC1L TATDN2 EXOC7 TSLIG3A SOHLH2 GOLGA6L7 MUC4 SERAC1 POLR2F SETD4 FLI1 RNF26 PGM2 PDE6C ITIH5 ZNF319 HACD1 PLEKHG4B UNC119 FKBP8 ESYT1 CCR8 SOST SAA4 CREBZF SIGIRR HLA-DQB1 FDPS DUSP4 PEX39 ZNF615 RPS7 TMEM69 RHD CES1 STMP1 ACTN2 THNSL1 ZNF691 HHATL SMC6 TLR4 NUMB UFSP2 ZFPM2 PKIG SALL1 IGSF3 ZNF579 CPM ARHGAP42 XIRP2 PPP5C HECA NCF4 RBAK DPF3 LTC4S CACNA1G TIMM44 MOCS1 NR2C1 TSTD1 ADARB1 MEAK7 FBXO11 DENND4B MCFD2 CIRSR MRPS27 SLC6A17 RAB40C CSF1 HOMEZ CELA3B ANO3 IMP4 ZNF823 GTF2H2 ANKRD9 GRAP2 DAB1 OR8D4 SLC67A1 PRPF6 C1QTNF9 NR2C2 CLEC2A TRABD CTRB1 CADM2 ZDHHC11 FAM228B UBXN2A KLRF1 SPA17 CCDC183 TOMM20 PEX5L SP5 VEZT CD300E LARGE1 HERPUD1 ROBO3 ATP9B SIRPB1 ANKRD11 PAXIP1 C1orf174 TMEM59L CD44 DCHS2 NUDT9 DHX32 ZC3H3 MAP3K20 RAG2 CLPB SEC11A SLC71A1 CORO7 INMT DIS3L POC5 COL11A1 DDRGK1 CSNK2A3 LUC7L2 OR52I2 ITGB6 ARHGDIA BRAF SLAIN1 MAT1A GADD45B TOP1MT SLC27A6 PAEP NUP210L EXO1 KRT80 TMEM59 PKD2L2 EFCAB13 SLC25A45 CTIF UBR4 EEF2K SOWAHA ADAMTS5 EPX TAS2R43 ZKSCAN8 GXYLT2 LIN52 CCDC179 FBXL17 PPFIA1 B3GLCT KCNS3 WNT3A ZDHHC12 FKBP2 PSG5 SFSWAP DLG1 ZWINT USP20 IGF1R OSCAR DYNC2LI1 KCNE4 FOXQ1 CYP20A1 IL6 GRID2IP MON1B ZZEF1 PDE4B SLC12A2 ABCC4 PDLIM1 MAST2 LILRA1 HSDL2 KRT31 RTN4RL2 CYGB TTC6 DHRS4L2 GREB1 C17orf100 PCDHA2 NEMF GOLIM4 CD79A LHFPL6 ZNF557 APOL5 SLC45A1 MCM2 AGO4 ACP1 NRXN3 XCL1 TPGS2 SCFD2 TERT HHAT NOTCH2NLA AIG1 NANOS2 DEFB131B ATAD1 RNF144A CYP7A1 GCSH CNGB1 DRD2 AMIGO1 CNST TMEM192 GATC ADGRE3 RAD23B COL1A1 ZNF773 STK39 CSF3 MICOS13 KIF1B PXDN SCGB1D2 TOR1AIP1 TTF2 CALML4 CDC42 CFAP144 KLF7 TASOR2 DLX6 FCER2 BAZ2A ZNF343 AHR TAS2R13 MISP3 PANX2 C10orf53 TRPM5 SIGLECL1 MREG MGAM CIMIP5 CDK10 SND1 TPTE2 EPO CD209 POLR2E CMKLR1 FHL5 ROGDI FAM8A1 TTLL5 DACT2 TBXT GPR42 ITIH4 NME3 NDUFS7 SPTA1 DMXL2 VASN LRRC3 PCP2 CCNO PBRM1 TPM2 PNLDC1 MMP13 HTRA3 CHD8 CFLAR TET1 SOCS1 TOGARAM2 COP1 SFXN1 GFM2 SLC36A1 SLC35G3 ATP5F1C ZNF273 CA9 PWWP3A CBLN3 LRRC69 UCKL1 ZNF415 CHST4 CDC50B PDC EFR3A GNPTG LAMB1 DCST1 RAB1B DAPL1 HNRNPA0 KLK15 NMRAL1 ANKRD52 UBP1 SEC16A TAP2 NOS1 PGPEP1L KRT39 MRPL35 CAMK1D CACNG3 RFC4 GPS2 SNURF CTNNAL1 CEP164 DLC1 ASXL2 IDH3A CYP21A2 FBXO44 ZNF592 CYBRD1 COX6A2 POLR3G HOXC4 WDR18 RGS7 NANOGP8 MTHFSD ABCE1 EIPR1 PRB2 PRB4 THRAP3 CDC42EP3 SPOPL DDX50 HNRNPM BAALC RAMP2 PSMD9 ATP6V0D2 DCDC2C CRYBB2 PSG11 USP36 MPP3 HOXB3 SSTR3 FERRY3 MRLN SERPINB6 APOBEC1 TERF2 OR10H3 MIA2 ATP6V0A4 TLR6 MB21D2 C19orf12 AKTIP APOC1 BIK TAPBPL HMGCS1 HGF PCGF2 KANK3 SARDH TRIM56 CFAP221 TAOK1 TIAM1 MPV17 NBPF19 MUTYH C8orf58 NADSYN1 UHMK1 THEMIS2 AP5M1 GAPDHS LIM2 SLC25A1 GSTA1 GNPTAB LPP WRN AUP1 CMTR1 ZSCAN10 OR2A25 RPAP3 MUC20 ICOSLG MFF ZNF366 TTC21A LNX2 ZSCAN21 HPDL ZUP1 ZNF100 TDRD15 ADD1 PAX8 MAP3K13 ZNF468 ABLIM2 PDYN CTSC NUDT5 OR4F15 TRPC1 FAM53C AFDN JAKMIP1 PROKR2 ZNF32 CDS2 MMP27 ZNF404 RUNX2 CRYBB1 MRPL51 STX17 PITX1 RD3 HNRNPK REEP1 DNAL1 GON4L MAPK12 HYLS1 MASTL NAPRT FOLH1 ALAD RPA1 LY86 FBH1 TRIM22 MYZAP NOM1 TMEM131L DPP8 ADM2 OR7A5 MSTO1 CLEC18C LGI4 EHBP1 NPIPB13 AGPAT4 SNX2 PPDPF FAM76B CCIN CCDC163 SETDB1 TRIM63 GPM6A SUGCT SLCO6A1 HHIPL2 TRIM67 RSPH10B2 PPARD PRKG1 EBF4 RARA SVIP TBC1D3I HP TMEM43 FANCG ZNF599 ECM2 PEX6 HSPB1 CUL5 YBX2 DTX1 HBD PRMT3 LIPF MEIS1 ANKRD2 MATN1 TRPC4AP BBOX1 DGKI PGS1 SREK1IP1 RABGGTB NSF PDXDC1 WDR5B ROR1 PSAPL1 RPL6 GNRHR LGSN C9orf153 AANAT TMEM132B KCTD7 PPP3CA SECISBP2L PM20D1 TLR5 HNRNPF ELOVL7 PRPF31 PTN ATG3 RBM39 CEP170B CEP70 KLF12 SULT4A1 AGBL5 ADAMTS19 ACOT2 P2RY1 UTP20 CDA SERPINA11 OR3A1 CERS6 FLG SOCS6 FBXO7 TIGAR DPP10 PNMA8A MICU2 MYO1H KAT2B SYNE1 NECTIN3 FN3K SPTBN4 ATP6V0E2 ADTRP NOMO1 E2F1 ARHGAP29 TWNK ANKRD61 PRICKLE4 GPC1 SUGP2 PCDHA6 CHD6 DDX25 DDI2 MSTN INPP1 SP110 CALN1 GABPA CALHM6 PLXDC2 SAR1A UBE2E2 LONRF1 PCDHGA10 PIAS4 ZBTB14 COL4A2 TACR2 CD274 HTN1 UVSSA HMGB1 SAFB2 ZNF827 KRT222 INCENP PSMB5 KLF15 TTC27 SLC4A8 SPATA6L KIF4B SNRNP35 CHRNB1 DUSP26 SMIM28 CYP2E1 OXER1 SSNA1 SRF MRPS9 SH3TC2 RBM23 LLGL1 KIF27 NMNAT2 PLGLB2 TNFRSF14 CCDC121 CBX5 PDGFC DNAH6 TMCC2 TRAPPC10 IFNG ARK2N FAM20B THBS4 GPALPP1 PDE9A TAGLN HMGB4 CCDC43 SMYD2 WDR33 PTPRH CYP2W1 CBLC RNASEL ANLN DYNC1I2 LARP1B ADGRE2 AEBP1 TOP2B ICE2 LYZL4 DDTL TP63 TRIM42 UPK3BL1 SMIM21 PRR18 CD3D CHIA ACP4 RAD1 LRRC15 OGDH BDKRB2 MRI1 DEAF1 TMPRSS5 KHDRBS3 EPB41L4A SEL1L AEBP2 C1orf94 TMEM138 PITPNM3 C10orf143 U2AF2 RBM6 CREB3L3 EIF4B DAZAP1 NPTX1 HFM1 ATP13A3 SERPING1 MYO10 CDH13 MCHR2 HLA-F SNTG2 JRK OXGR1 XAF1 OVOL1 RETN COX8C NTMT1 SP4 ZNF765 DACH1 VWA5B2 NPIPA5 ABCA6 GOLGA6L2 PWP2 SLC25A41 MT1A CYP4F11 CTNNA2 AGPAT3 HEATR4 MS4A6E PCNX4 NUDT16 ADCY2 CKAP4 UQCC6 LY6E STX12 KLRC3 GTF3C1 EPC1 ARSJ CLEC10A LRRC37A2 SLC6A6 DNAJA3 CCSAP ZNF141 PTPN12 MTNR1A ECPAS HNRNPU WSCD2 LHX1 NEDD9 SUCO AKIRIN2 LTAP1 RRM1 IRGC TTC38 MYRFL ADCY10 PRLHR CPSF2 DYDC2 FNTB AMDHD1 PCDHA9 RAB3IP SKA3 FCRL6 BLCAP TNPO1 BICC1 GTPBP10 GBGT1
